Source: Rummagene, which extracts columns of genes from supplementary tables. Genes are given as human symbols even where the study used another organism, and not in the table's order.

Genes (28): ABCC5, BDKRB1, BDKRB2, CD44, CD82, DST, EDN2, FGFR2, GAPDH, GNA15, GNAI1, GPNMB, HRAS, HTRA1, IGFBP2, IGFBP7, LIMK2, MMP14, NOTCH1, P2RY2, PROM1, PTPRU, SLC37A2, SYT7, TCEAL1, THBS2, UGT1A6, WNT3A
Column: onc201742x3.xls-Sheet1-Supplementary_Table-2_List_of_primers_used_in_the_study_for_RT-qPCR_and_ChIP
Caption: Click here for additional data file

Paper: PMC5543260
